Paper: PMC12111700
Source: Rummagene, which extracts columns of genes from supplementary tables. Genes are given as human symbols even where the study used another organism, and not in the table's order.

Column: genes-16-00589.nxml-Table_1-Gene
Genes (7): CLSTN2 COMT WWC1 SCN1A CAMTA1 CPEB3 SNAP25
